Paper: PMC11217446 (part 6 of 6)
Gene lists read by software from the paper's tables and supplementary files (Rummagene). Names were converted to human gene symbols, whatever the organism studied; row order is not kept.

Column: 41467_2024_49673_MOESM11_ESM.xlsx-Figure_4-Unnamed_24
Genes (23): CCNB2, PLK1, CCNB1, HAUS6, PLK4, CDKN1A, CDC25A, CDK1, CDC25C, FOXM1, TUBA4A, PKMYT1, CEP135, MELK, PLK3, CDKN2B, CCP110, HSP90AA1, NEK2, CCNA2, CEP152, AURKA, BORA

Column: 41467_2024_49673_MOESM11_ESM.xlsx-Figure_4-Unnamed_32
Genes (36): GATA2, TP53, CD33, BTG2, CDKN3, APOD, MSTN, AVPR2, CD300A, FABP6, IFIT3, PLXNB1, ALDH1A2, AXIN2, RGCC, PARP10, CDKN2C, DHRS2, IGFBP3, CLDN3, CDKN1A, SULT2B1, TNS2, NMI, CDKN1C, ADGRB1, ATF5, SMAD6, SOX4, BMP4, COL4A3, HES1, NDRG4, GPER1, IFITM1, TP53INP1

Column: 41467_2024_49673_MOESM11_ESM.xlsx-Supplementary_Fig_8-Supplementary_Fig_8d
Genes (52): ZW10, PLK1, STMN1, ESPL1, KIF2C, DSN1, CDCA8, RANGAP1, CEP126, CENPN, KPNB1, RCC1, CENPQ, KIF2A, CENPK, DLGAP5, KNTC1, CENPU, CDC20, CENPI, KNL1, ZWILCH, ERCC6L, AURKB, INCENP, CCNB1, CENPO, NDC80, MAPRE1, KIF11, BUB1B, AURKA, NUP37, TUBG1, SPDL1, CENPP, BUB1, CENPM, SKA2, KIF4A, WDR62, CENPH, BIRC5, NUF2, TTK, SPC24, MAD2L1, NUP160, NUP107, NUDC, SUN2, ZWINT

Column: 41467_2024_49673_MOESM11_ESM.xlsx-Supplementary_Fig_8-Unnamed_30
Genes (10): CCR2, ARC, HBEGF, TAF1, SHANK3, NLGN3, BTC, EPHB2, ADRB2, ADRA2C

Column: 41467_2024_49673_MOESM11_ESM.xlsx-Supplementary_Fig_8-Supplementary_Fig_8e; 41467_2024_49673_MOESM11_ESM.xlsx-Supplementary_Fig_8-Unnamed_45
Genes (10): ABCC4, ABCB1, ABCA4, ABCG2, ABCD1, ABCF1, ABCD3, ABCC10, ABCC1, ABCC2

Column: 41467_2024_49673_MOESM11_ESM.xlsx-Supplementary_Fig_12-Supplementary_Fig_12e
Genes (15): RBX1, CDK1, PSMD6, PSMD13, HMGCS1, NDUFB9, DCPS, NDUFA8, ALAD, XPO1, NDUFB7, BCL2L1, NDUFB2, CHKA, EIF4E

Column: 41467_2024_49673_MOESM11_ESM.xlsx-Supplementary_Fig_15-Supplementary_Fig_15f
Genes (7): CDK5RAP2, CEP192, PCNT, CEP120, CEP152, NEDD1, TUBG1
